Paper: PMC5470961
Source: Rummagene, which extracts columns of genes from supplementary tables. Genes are given as human symbols even where the study used another organism, and not in the table's order.

Column: oncotarget-08-34205-s002.xlsx-Sheet1-Symbol
Caption: and distant metastases using the class comparison tool within BRB array tools (Figure 4A, **Supplementary Table S1**)
Genes (446): ABCA3, ABHD5, ABL2, ADAM15, ADRB2, AHNAK, AHNAK2, AIF1, AIG1, AKAP8L, AKT3, ALDH1B1, AMDHD2, ANKDD1A, ANTKMT, APH1A, APOBEC3C, APOBEC3D, APOBEC3F, APOBEC3G, APOE, ARF5, ARL4C, ARL6IP5, ARRB1, ASL, ASNS, ATP2B4, ATP5F1D, ATP6V0E2, ATP6V1E2, ATXN7L3, AVPI1, AXIN2, B3GNT6, B4GALT7, BAIAP2, BAX, BCCIP, BCKDHB, BPHL, BRSK1, BTBD2, CADM4, CAPNS1, CAPZB, CARS1, CASP9, CAVIN3, CCDC74B, CCDC85B, CCN1, CCNE1, CCT2, CD63, CD99L2, CDC25A, CDK5R1, CEBPA, CERK, CGAS, CGB1, CGB5, CGB8, CHGB, CHMP2A, CIB2, CIC, CIRBP, CLCC1, CLEC11A, CLIP3, CLSTN1, CNRIP1, COA6, COQ8A, CORO1A, COXFA4L3, CR2, CRAT, CRTC2, CRYAB, CSE1L, CTPS1, CTSD, CTSO, CTXN1, CXCL2, CYP27B1, CYP4F11, DAG1, DARS2, DENND2A, DENND6B, DHRS1, DKK3, DLG4, DLX1, DNAAF3, DNAH1, DNAJB5, DNM1L, DOCK5, DONSON, DPY19L2, DTWD1, DYNC2I1, ECE2, ECM1, EEF1D, EEF2KMT, EIF3C, EIF5, ELFN2, ELL2, ELOA, EMP3, EPHB4, ERCC1, ETFA, ETFB, EVI5L, FAM110B, FASTKD3, FGFR3, FILIP1L, FLOT2, FOXF2, FOXO4, FRMD4A, GABPB2, GABRG2, GALNT14, GANAB, GART, GBA1, GBX2, GCLM, GCNA, GINS2, GJA3, GJB2, GLMP, GLRX2, GM2A, GMNN, GOSR2, GRN, GSN, GSTO2, H1-0, H1-10, H2AJ, H6PD, HAGH, HBEGF, HEATR1, HEY1, HOXA5, HOXB8, HP1BP3, HSP90AA1, HSPA4, HTRA1, ID2, ID3, IDE, IDH3G, IER3, IER5L, IFI6, IFIT1, IFIT2, IFRD1, INPP5B, INTS13, IRF9, ISCA1, ISG15, ITGB1BP1, ITM2C, ITPA, JUND, KCNMA1, KCTD2, KLF9, KRTAP2-1, LAMA5, LGALS3BP, LHB, LHPP, LIAS, LIPA, LITAF, LLGL1, LMNA, LRP4, LRRC20, LRRC23, LRRC8C, LURAP1, MAGED1, MAGEF1, MAP7D3, MAPK3, MAPKAP1, MAPT, MARS2, MCM10, MCRIP1, MEF2D, MIF4GD, MKRN1, MLKL, MMP1, MMS22L, MPZL1, MROH6, MSANTD3, MTHFD2, MTMR4, MUC1, MVP, NAPRT, NARS2, NAV3, NBPF10, NCEH1, NCOA3, NDC1, NDUFB7, NECTIN2, NEDD4, NFIB, NFIX, NFKBIZ, NIFK, NKX3-1, NLRP3, NME1, NOL6, NOL8, NOP56, NPFFR2, NREP, NRG1, NRROS, NUDT15, OLFML2A, ORMDL3, OTUB1, P2RX4, P2RY8, PACS2, PALM, PARD6A, PARP10, PARP14, PARP9, PAWR, PBRM1, PDE9A, PDSS1, PEX10, PEX11B, PEX16, PFKFB3, PGAM5, PGAP3, PGK2, PGM2, PGM3, PHF21A, PIGQ, PIGW, PIP4P1, PJA2, PKIG, PLEK2, PLIN3, PLPP4, PODXL, POLR1G, POLR2D, POLR3D, POLR3GL, POLR3K, PPCS, PPDPF, PPP1R35, PPP2R1B, PRKD2, PROS1, PRPS1, PSEN2, PSENEN, PSMB8, PSME3, PTP4A3, PTPRH, PUM3, PYGB, QPRT, R3HDM4, RABL3, RAC3, RBKS, RBM18, RDH10, RENBP, RETSAT, REX1BD, RFC3, RFNG, RFTN1, RHBDD1, RIMS3, RNASE4, RNASET2, RNFT2, RP2, RPAP3, RPS17, RSL1D1, RTL8B, RUSC2, S100A6, SACS, SCAND1, SEC61A2, SELENOW, SEMA3F, SEMA6B, SERPINB8, SERTAD3, SFT2D2, SGO1, SGSH, SH2D4A, SH3BGRL, SH3GLB2, SIGLEC12, SKA3, SKIL, SLC1A5, SLC25A23, SLC25A42, SLC29A4, SLC35G1, SLC50A1, SLC66A3, SLC7A11, SLC7A6, SMAD6, SMAD7, SMARCD2, SMIM19, SNU13, SORL1, SORT1, SPAG1, SPAG9, SPARCL1, SPDL1, SPSB3, SPTSSA, SREBF1, SSBP4, SULT2B1, SUOX, SYNGR1, TACC2, TAF5, TAPBP, TCEA2, TCEAL3, TFAP2C, TFB2M, TFRC, TGFB1I1, TGFBI, TGM2, THEM6, THRA, TIMP2, TIPIN, TM6SF1, TMEM134, TMEM158, TMEM160, TMEM205, TMEM256, TMEM63B, TMEM79, TMEM8B, TMUB1, TNFRSF14, TNK2, TNRC6B, TOB1, TOP6BL, TPT1, TRIB1, TRIB2, TRIM13, TRMT1, TRMT13, TRPS1, TSC22D1, TSPYL4, TTF2, TUBB2B, TUBGCP4, UAP1, UBE2L6, UBQLN1, UBXN6, UCK2, UNK, UPP1, USP19, UTP11, VASP, VEZF1, VPS37D, VSTM1, WDR77, WDR81, WEE1, XYLB, XYLT1, YRDC, ZBTB17, ZBTB2, ZBTB4, ZBTB42, ZC3H8, ZFP69B, ZFP90, ZNF219, ZNF358, ZNF362, ZNF395, ZNF428, ZNF467, ZNF789
